Paper: PMC6781743
Source: Rummagene, which extracts columns of genes from supplementary tables. Genes are given as human symbols even where the study used another organism, and not in the table's order.

Column: fphys-10-01251.nxml--Gene
Caption: reaction. Oligonucleotide primers used for chicken HB subunits and oxygen-sensing genes are summarized in **Table 2**  Oligonucleotide real-time qPCR primersHBA1HBBRHBMHBZHBEFPN1FTH1FTLHEPHHJVMBTFR2HIFPH2AktHIF-1 αPI3Kα18S
Genes (12): EGLN1, TFR2, MB, HBA1, SLC40A1, HBZ, HBE1, FTL, HJV, FTH1, HEPH, HBM
